Paper: PMC10017276
Gene lists read by software from the paper's tables and supplementary files (Rummagene). Names were converted to human gene symbols, whatever the organism studied; row order is not kept.

Column: mmc9.xlsx-Kinase_prediction-Kinase
Caption: Table S9
Genes (211): ABL1, ABL2, AKT2, AKT3, ALK, ARAF, ATM, AURKA, BRAF, BRSK1, BRSK2, BTK, CAMK1D, CAMK1G, CAMK2D, CAMK2G, CAMKV, CDC42BPG, CDK10, CDK11A, CDK12, CDK14, CDK15, CDK16, CDK17, CDK18, CDK2, CDK20, CDK4, CDK5, CDK6, CDK7, CDK8, CDK9, CDKL1, CDKL2, CDKL4, CDKL5, CHEK1, CHEK2, CILK1, CIT, CLK2, CLK3, CLK4, CSNK2A2, DAPK1, DAPK2, DAPK3, DCLK1, DCLK2, DCLK3, DYRK1A, DYRK1B, DYRK2, DYRK3, DYRK4, EIF2AK2, EIF2AK3, ERBB2, ERBB3, FER, FES, FRK, FYN, GCK, GRK1, GRK2, GRK3, GRK5, GRK6, GSK3A, GSK3B, HIPK2, HIPK4, ILK, IRAK1, IRAK2, IRAK4, ITK, JAK2, JAK3, LATS1, LATS2, LCK, LTK, LYN, MAK, MAP2K3, MAP2K4, MAP2K5, MAP2K6, MAP2K7, MAP3K1, MAP3K10, MAP3K11, MAP3K13, MAP3K2, MAP3K20, MAP3K21, MAP3K3, MAP3K5, MAP3K6, MAP3K7, MAP4K1, MAP4K5, MAPK1, MAPK15, MAPK3, MAPK7, MAPK8, MAPKAPK2, MAPKAPK3, MAPKAPK5, MARK4, MAST1, MAST3, MAST4, MATK, MKNK2, MOK, MST1, MTOR, NEK10, NEK11, NEK3, NEK5, NEK6, NEK7, NEK8, NEK9, NIM1K, NLK, NRK, NUAK1, NUAK2, OSR1, PAK1, PAK2, PAK4, PAK5, PAK6, PASK, PDK1, PDK2, PIM2, PIM3, PKD1, PKD2, PKN1, PLK1, PLK2, PLK4, PLK5, PRKACA, PRKACB, PRKCB, PRKCD, PRKCE, PRKCG, PRKDC, PRKG1, PRKG2, PRKX, PSKH1, PTK2, PTK2B, PTK6, RAF1, RET, ROCK1, ROCK2, RPS6KA1, RPS6KA3, RPS6KA5, RPS6KC1, RPS6KL1, RSKR, SGK1, SGK2, SGK3, SIK2, SIK3, SLK, SMG1, SPEG, SRPK1, SRPK2, SRPK3, STK11, STK17B, STK24, STK26, STK3, STK32B, STK32C, STK33, SYK, TAOK2, TBK1, TSSK3, TSSK4, TSSK6, TTBK1, VRK2, VRK3, WNK1, WNK2, WNK3, WNK4, ZAP70

Column: mmc9.xlsx-Kinase_LQ-Kinase
Caption: Table S9
Genes (162): ABL1, ABL2, AKT2, AKT3, ALK, ARAF, ATM, BRAF, BRSK1, BRSK2, BTK, CAMK1D, CAMK1G, CAMK2D, CAMK2G, CAMKV, CDC42BPG, CDK10, CDK11A, CDK12, CDK14, CDK16, CDK17, CDK18, CDK2, CDK4, CDK5, CDK6, CDK7, CDK9, CDKL5, CIT, CLK3, CSNK2A2, DAPK1, DAPK2, DAPK3, DCLK1, DCLK2, DYRK1A, DYRK1B, DYRK2, EIF2AK2, ERBB2, ERBB3, FER, FES, FRK, FYN, GCK, GRK2, GRK3, GRK5, GRK6, GSK3A, GSK3B, ILK, IRAK1, IRAK2, IRAK4, JAK2, JAK3, LATS1, LATS2, LYN, MAP2K3, MAP2K4, MAP2K5, MAP2K6, MAP2K7, MAP3K10, MAP3K11, MAP3K13, MAP3K2, MAP3K20, MAP3K3, MAP3K5, MAP3K6, MAP3K7, MAP4K1, MAP4K5, MAPK1, MAPK15, MAPK3, MAPK7, MAPK8, MAPKAPK2, MAPKAPK3, MAPKAPK5, MARK4, MAST1, MAST3, MAST4, MATK, MST1, MTOR, NEK3, NEK5, NEK7, NEK8, NEK9, NLK, NUAK1, NUAK2, OSR1, PAK1, PAK2, PAK4, PAK5, PAK6, PDK1, PDK2, PKD1, PKD2, PKN1, PLK2, PRKACA, PRKACB, PRKCB, PRKCD, PRKCE, PRKCG, PRKDC, PRKG1, PRKG2, PRKX, PTK2, PTK2B, RAF1, RET, ROCK1, ROCK2, RPS6KA1, RPS6KA3, RPS6KA5, RPS6KC1, SGK2, SGK3, SIK2, SIK3, SLK, SMG1, SPEG, SRPK1, SRPK2, STK11, STK17B, STK24, STK26, STK3, STK32C, SYK, TAOK2, TBK1, TTBK1, VRK2, VRK3, WNK1, WNK2, WNK3, WNK4, ZAP70

Column: mmc9.xlsx-Kinase_LPST-Kinase
Caption: Table S9
Genes (148): ABL1, ABL2, AKT2, AKT3, ALK, ARAF, ATM, BRAF, BRSK1, BRSK2, BTK, CAMK1D, CAMK2D, CAMK2G, CAMKV, CDC42BPG, CDK11A, CDK12, CDK14, CDK16, CDK17, CDK18, CDK4, CDK6, CDK7, CDK9, CDKL5, CILK1, CIT, CLK2, CLK3, CLK4, DAPK1, DAPK2, DAPK3, DCLK1, DCLK2, DCLK3, DYRK1A, DYRK2, DYRK3, EIF2AK2, ERBB2, ERBB3, FER, FES, FYN, GCK, GRK2, GSK3A, GSK3B, HIPK2, ILK, IRAK1, JAK2, LATS1, LATS2, LYN, MAK, MAP2K4, MAP2K5, MAP2K6, MAP2K7, MAP3K1, MAP3K10, MAP3K11, MAP3K13, MAP3K2, MAP3K20, MAP3K21, MAP3K3, MAP3K5, MAP3K6, MAP3K7, MAP4K1, MAP4K5, MAPK1, MAPK15, MAPK3, MAPK7, MAPK8, MAPKAPK2, MARK4, MAST1, MAST3, MAST4, MST1, MTOR, NEK3, NEK6, NEK7, NEK9, NLK, NUAK1, OSR1, PAK1, PAK2, PAK4, PAK5, PDK1, PDK2, PKD1, PKD2, PKN1, PLK2, PRKACA, PRKACB, PRKCB, PRKCD, PRKCE, PRKCG, PRKDC, PRKG1, PRKG2, PRKX, PTK2, PTK2B, RAF1, RET, ROCK1, ROCK2, RPS6KA1, RPS6KA3, RPS6KA5, RPS6KC1, SGK2, SIK2, SIK3, SLK, SMG1, SPEG, SRPK1, SRPK2, SRPK3, STK11, STK24, STK26, STK3, STK32C, SYK, TAOK2, TTBK1, VRK2, VRK3, WNK1, WNK2, WNK3, WNK4
